Paper: PMC8547030
Source: Rummagene, which extracts columns of genes from supplementary tables. Genes are given as human symbols even where the study used another organism, and not in the table's order.

Column: 12935_2021_2258_MOESM1_ESM.docx-4-Gene
Caption: of primary and metastatic PCa were obtained from patients who had undergone surgery between 20**1**  Additional file 1: Table S1. Clinical information on prostate cancer patients. Table S2. shRNA sequences used in this study. Table S3. Sequences of qRT-PCR primers used in this study. Table S4. Clinicopathological characteristics of PCa patients from TCGA database. Table S5. Coefficients of DEGs identified in metastatic PCa based on LASSO logistic analysis
Genes (8): DNAH8, ANPEP, MT1G, ISG15, CST2, PEBP4, MSMB, AZGP1
